Paper: PMC11488319
Gene lists read by software from the paper's tables and supplementary files (Rummagene). Names were converted to human gene symbols, whatever the organism studied; row order is not kept.

Column: CTM2-14-e70045-s001.docx-1-qPCR_primers
Genes (5): SOS1 ACTB IRS1 SOS2 PYCR1
